Paper: PMC6687643
Source: Rummagene, which extracts columns of genes from supplementary tables. Genes are given as human symbols even where the study used another organism, and not in the table's order.

Column: MGG3-7-e835.nxml--Gene
Caption: alleles, and HWE test results for all the 13 SNPs are presented in Table **2**  Basic information on the candidate SNPscontrolGJA5KCNE4SCN10AKCNH2KCNQ1KCNJ5KCNA5KCNJ2KCNE2
Genes (9): SCN10A, KCNE2, KCNJ5, KCNE4, KCNA5, KCNQ1, KCNH2, KCNJ2, GJA5
